Paper: PMC7882197
Gene lists read by software from the paper's tables and supplementary files (Rummagene). Names were converted to human gene symbols, whatever the organism studied; row order is not kept.

Column: v1.xml-Table_2-Marker
Genes (9): CCR5, CCR6, CD19, CD4, CD8A, FCGR3B, ICOS, IL7R, PTPRC

Column: v1.xml-Table_2-Marker_1
Genes (8): CCR4, CCR7, CD14, CD27, CD28, CTLA4, CXCR3, CXCR5
